Paper: PMC11190811
Gene lists read by software from the paper's tables and supplementary files (Rummagene). Names were converted to human gene symbols, whatever the organism studied; row order is not kept.

Column: jamaoncol-e240455-s001.pdf-2-Unnamed_1; jamaoncol-e240455-s001.pdf-2-Unnamed_3
Genes (11): APOC1, B3GNT6, CAMKK2, ERG, HOXC6, KLK4, NKAIN1, OR51E2, SPON2, TFF3, TMSB15A

Column: jamaoncol-e240455-s001.pdf-11-Covariate
Genes (15): ACSM1, APOC1, B3GNT6, CAMKK2, ERG, GRIN3A, HOXC6, KLK4, LRRN1, MS4A8, NKAIN1, OR51E2, SPON2, TFF3, TMSB15A

Column: jamaoncol-e240455-s003.xlsx-eTable_1-eTable_Characterization_of_the_54-Marker_Candidate_Panel
Genes (46): ACSM1, AMACR, APOC1, AR, B3GNT6, CAMKK2, COL9A2, CRISP3, CST2, CYB561A3, DLX1, EEF1A2, ERG, ETV1, F5, GAPDH, GDF15, GLYATL1, GOLM1, GRIN3A, HOXC6, HPN, KLK2, KLK3, KLK4, LBH, LRRN1, MIPEP, MS4A8, MYO6, NKAIN1, NUDT8, OR51E2, PDLIM5, PEX10, PLA1A, PLA2G7, SPDEF, SPINK1, SPON2, TDO2, TFF3, TK1, TMEFF2, TMSB15A, VSTM2L

Column: jamaoncol-e240455-s003.xlsx-eTable_1-Unnamed_5
Genes (34): ACSM1, AMACR, AR, COL9A2, CRISP3, CST2, CYB561A3, DLX1, EEF1A2, ETV1, F5, GAPDH, GDF15, GLYATL1, GOLM1, GRIN3A, HPN, KLK2, LBH, LRRN1, MIPEP, MS4A8, MYO6, NUDT8, PDLIM5, PEX10, PLA1A, PLA2G7, SPDEF, SPINK1, TDO2, TK1, TMEFF2, VSTM2L
